Paper: PMC12714774
Gene lists read by software from the paper's tables and supplementary files (Rummagene). Names were converted to human gene symbols, whatever the organism studied; row order is not kept.

Column: 13577_2025_1332_MOESM3_ESM.docx-3-Gene
Genes (13): ACP5, ANGPTL5, BRD4, ESRRG, FAM3B, GREM2, INHBA, MKI67, MMP12, MYC, SPP1, TP53, VEGFA
